Paper: PMC10573366
Source: Rummagene, which extracts columns of genes from supplementary tables. Genes are given as human symbols even where the study used another organism, and not in the table's order.

Column: nss-15-785.nxml--Gene
Caption: The 29 BMI- and 11 WHR-associated SNPs selected for GRS construction are shown in **Table 2**  Characteristics of BMI- and WHR- Associated SNPsSEC16BTNNI3KPTBP2NEGR1RBJTMEM18ITIH4-AS1ETV5GNPDA2PCSK1POC5TFAP2BCDKAL1KLF9LRRN6C-LINGO2NT5C2BDNFMTCH2RPL27AALDH2FAIM2MTIF3MAP2K5FTOSH2B1GP2MC4RKCTD15TMEM160TBX15LYPLAL1GRB14VEGFARREB1NFE2L3MSCABCA1SFXN2CMIPGDF5
Genes (38): ABCA1, ALDH2, BDNF, CDKAL1, CMIP, DNAJC27, ETV5, FAIM2, FTO, GDF5, GNPDA2, GP2, GRB14, KCTD15, KLF9, LYPLAL1, MAP2K5, MC4R, MSC, MTCH2, MTIF3, NEGR1, NFE2L3, NT5C2, PCSK1, POC5, PTBP2, RPL27A, RREB1, SEC16B, SFXN2, SH2B1, TBX15, TFAP2B, TMEM160, TMEM18, TNNI3K, VEGFA
